Gene lists read by software from the paper's tables and supplementary files (Rummagene). Names were converted to human gene symbols, whatever the organism studied; row order is not kept.

Genes (10): IL13, ABCG2, ILF3, CD24, MRPL11, NTHL1, IL2, MRPL10, G6PC1, MRPL12
Column: ADVS-11-2401789-s001.pdf-1-GAPDH

Paper: PMC11321631
